Paper: PMC6237011
Gene lists read by software from the paper's tables and supplementary files (Rummagene). Names were converted to human gene symbols, whatever the organism studied; row order is not kept.

Column: 13059_2018_1562_MOESM2_ESM.xlsx-Table_S16-Unnamed_3
Caption: function and disease associations in humans and other animals, are provided in Additional file **2**  Table S13. List of SNPs completely fixed for different alleles in Bornean and North Sumatran orangutans. Table S14. Functional consequences of SNPs completely fixed between North Sumatran and Bornean orangutans. Table S15. Results of the GO enrichment analysis of fixed SNPs. Table S16. Detailed information on all genes containing fixed non-synonymous SNPs between North Sumatran and Bornean orangutans. Table S17. Detailed information on all candidate genes of the iHS analysis. Table S18. Selection of candidate genes of the iHS analysis in Bornean orangutans. Table S19. Selection of candidate genes of the iHS analysis in North Sumatran orangutans. Table S20. Results of GO enrichment analysis of SK/NK/EK for the iHS selection test. Table S21. Results of GO enrichment analysis of CK/WK for the iHS selection test. Table S22. Results of GO enrichment analysis of LK/NA for the iHS selection test. Table S23. Results of GO enrichment analysis of WA for the iHS selection test. Table S24. Results of GO enrichment analysis of CK/WK for the SweeD selection test. Table S25. Results of GO enrichment analysis of SK/NK/EK for the SweeD selection test. Table S26. Results of GO enrichment analysis of LK/NA for the SweeD selection test. Table S27. Results of GO enrichment analysis of WA for the SweeD selection test. (XLSX 13976 kb)
Genes (194): A2M, ABCC1, ACADVL, ADAD1, ADAM15, ADD2, ADGRD1, ADGRE1, ADGRE2, ADH1A, AHCTF1, ANGEL2, ANK1, ANO2, ARGFX, ART4, ART5, ATG16L2, ATP10D, ATXN7L2, BCAS1, BLTP1, BNIPL, BORA, C2CD2L, CAMSAP2, CASQ1, CATSPER2, CATSPERT, CC2D1B, CCDC180, CCDC34, CD46, CGN, CHMP2B, CIMIP4, CKAP2, CKAP2L, CLCN1, COL4A2, COX18, COX4I2, CPA5, CPS1, CR1L, CS, CSAD, CTTNBP2, DCHS2, DCLRE1B, DGKA, DIDO1, DNA2, DNAH1, EFCAB5, EGFLAM, EHMT1, EIF5, ELOA, ELP2, EPB41L2, ERCC4, ERICH2, EXD1, EXOSC10, FAM186B, FANCC, FHDC1, FNDC8, FNIP2, GABPB2, GJA10, GNL3, GON4L, GPSM2, HEMK1, IFT172, IGDCC3, IL16, IL4R, IPO11, IQSEC1, IQUB, ITGAL, ITGAM, ITPRID2, KLB, KRTCAP3, LAMB2, LCMT2, LGALS4, LIG3, LIMCH1, LRP11, MAVS, MLH3, MSH3, MYO15A, NABP2, NCR2, NDUFA10, NDUFA5, NDUFS4, NISCH, NIT2, NOL9, NPVF, NR1I2, NRBP1, NSUN2, NTRK1, NTSR2, NUP210, NXPE3, ODAD4, OR52H1, OXA1L, PAFAH1B3, PAN2, PAXIP1, PBRM1, PCNT, PDE6C, PEX1, PGAM2, PHACTR3, PHF7, PHLPP1, PITPNA, PLN, PLXNA2, PNKP, PPFIA4, PPM1M, PRKCD, PRKCH, PTPDC1, RASGRP4, RASSF6, REC8, RECQL4, RFTN2, RHNO1, RNF43, RPS6KC1, RTN3, SALL4, SCUBE1, SENP7, SETD5, SHBG, SHF, SIGLEC1, SLC11A1, SLC39A6, SLC4A11, SMAD4, SMC1B, SMCO1, SOS1, SOX6, SPAG17, SPDL1, SPTA1, STAT1, SYCP2L, SYNE1, SYNPO2, TAGAP, TBATA, TIMELESS, TMEM26, TMEM43, TNFRSF1B, TOB1, TP53BP1, TPX2, TRAT1, TRMT10C, TSPAN9, TSPO2, TTF1, TTN, UPK3A, UTP18, UTRN, VPS13B, WDHD1, WDR76, ZFHX4, ZNF10, ZNF224, ZNF236, ZNF687

Column: 13059_2018_1562_MOESM2_ESM.xlsx-Table_S18-Unnamed_1
Genes (94): ACOT11, ACSM3, ACTG1, ADCY2, ALK, ANKRD11, ANXA2, ATAD1, ATG4C, CADPS2, CCDC88A, CDKAL1, CELSR1, CPS1, CRELD1, CTNNA2, CTNNA3, CTNNBL1, CYP39A1, CYP3A4, DOK6, DPP4, EBF1, EFNA5, EHHADH, ENOX1, EPHA5, GALK1, GALM, GALNT12, GALNT18, GRID1, GRIN1, GRM5, GRXCR1, HECW1, HNF4A, KCND2, KCND3, KCNIP1, LIPI, LONP2, LRRFIP1, MAP4K3, MARVELD2, MCPH1, MDGA1, MED15, MYO5B, MYOZ2, NCKAP5, NCOA2, NMS, NSF, NTNG1, NTRK2, NUP153, OR2B6, OR6B2, PCDH15, PDE4DIP, PDSS2, PDZK1, PHKB, RAB3GAP1, RAB3GAP2, RAPGEF1, ROR1, RPN2, SEMA5A, SLC22A25, SLC44A1, SLC9A9, STXBP4, SUGCT, SYNDIG1, TACR3, TAS2R41, TBC1D7, TENM4, TIAM2, TLL1, TNIK, TXNDC5, UGDH, UGT8, VWA3B, VWC2, VWF, WDTC1, WIPI1, WRAP73, WWC1, ZFYVE9

Column: 13059_2018_1562_MOESM2_ESM.xlsx-Table_S19-Unnamed_1
Genes (133): ACSF2, ACSL1, ACSM3, ACTG1, ALDH4A1, ALK, ANKRD11, ANXA5, APBA2, ATRNL1, CA5A, CACNA1B, CACNA2D1, CDH8, CHST10, CIT, CLDN14, CLIP3, CNTN4, CNTN5, CTNNA3, CUBN, CYP3A5, CYP4X1, CYP7B1, DAB1, DCDC2, DGAT2, DLG2, DLGAP1, DOK5, ECRG4, EDRF1, EFNA5, ENOX1, FAT2, FGF12, FN3KRP, FNDC3B, GABRB2, GABRG3, GFRA1, GHSR, GNAT3, GPLD1, GRB10, GRIA2, GRIK2, GRIN3A, GRM5, GRXCR1, HEY1, HIRA, HMGCS2, IGF2BP2, IGFL1, KCND2, KIRREL3, KISS1, LAMTOR1, LIPI, LRRTM3, LRTOMT, MAP2K5, MAP4K3, MEGF10, MRGPRX4, MROH8, NCAM1, NCAM2, NF1, NFATC4, NPFFR2, NR5A2, NRP2, NRXN1, NRXN3, NTM, NTNG2, NTRK2, OLFM3, OLR1, OR10G4, OR10G8, OR10G9, OR2A25, OR2T27, OR4N2, OR8B12, OR8B8, OTOS, PDGFD, PDLIM5, PGAP2, PHLPP1, PRDM16, PTPN4, PTPRN2, REN, RINT1, ROR1, RYR2, SEMA3A, SHANK2, SIPA1L1, SLC22A1, SLC5A9, SLIT2, SMAD3, SMAP1, SNCA, SNTA1, SPOCK3, SPON1, SPTBN4, SRI, SRRM4, SRXN1, STEAP4, SV2C, TANC1, TAS2R1, TBXAS1, TMEFF1, TMEFF2, TMEM132D, TNC, TRDN, TSC1, UNC5D, VANGL2, VWC2, WDR62
